Paper: PMC6659630
Gene lists read by software from the paper's tables and supplementary files (Rummagene). Names were converted to human gene symbols, whatever the organism studied; row order is not kept.

Column: 41598_2019_Article_47362.nxml--Gene
Caption: the leading cause of cancer death worldwide and adenocarcinoma is its most common histological subtype**2**  Top 10 most significant pairs of genes in the differential network analysis from the lung cancer studyTSPORRASDLC1ZCCHC17MRPS24RPL23SERINC3RPL7L1SUSD1LOC651816
Genes (9): CARHSP1 CDK18 COMMD5 CRBN CUTA GDI2 GRN HTRA2 SARNP

Column: 41598_2019_Article_47362.nxml--Gene_1
Genes (9): DLC1 MRPS24 RPL23 RPL7L1 RRAS SERINC3 SUSD1 TSPO ZCCHC17
